Paper: PMC11443433
Gene lists read by software from the paper's tables and supplementary files (Rummagene). Names were converted to human gene symbols, whatever the organism studied; row order is not kept.

Column: ugae010.nxml-Table_1-Gene_symbol
Genes (5): RAD51B, DMC1, RAD51, BRCA2, XRCC2
